Source: Rummagene, which extracts columns of genes from supplementary tables. Genes are given as human symbols even where the study used another organism, and not in the table's order.

Genes (26): ANKRD11 CD247 CFAP251 CYRIB ENKUR ETFA GRB14 GREB1L IL12RB2 NCALD NFASC NLRP12 NUB1 PABPC1 PANK2 PCDH1 PKP3 PLPPR5 PRDM16 PRKDC PTPN14 PTPRG RAMP1 SLC38A10 TREML1 UBASH3A
Column: 41380_2025_Article_2981.nxml-Table_2-Geneb

Genes (27): ANKRD11 CCHCR1 CD247 ENKUR ETFA GRB14 GREB1L IL12RB2 NCALD NFASC NLRP12 NPEPL1 NUB1 PABPC1 PANK2 PCDH1 PKP3 PLPPR5 PRDM16 PRKDC PTPN14 PTPRG RAMP1 SLC38A10 TCF19 TREML1 UBASH3A
Column: 41380_2025_2981_MOESM2_ESM.xlsx-Table_S8-Gene

Genes (28): ANKRD11 CCHCR1 CD247 CFAP251 CYRIB ENKUR ETFA GRB14 GREB1L IL12RB2 NCALD NFASC NLRP12 NUB1 PABPC1 PANK2 PCDH1 PKP3 PLPPR5 PRDM16 PRKDC PTPN14 PTPRG RAMP1 SLC38A10 TCF19 TREML1 UBASH3A
Column: 41380_2025_2981_MOESM2_ESM.xlsx-Table_S8-Ensembl_identifier

Paper: PMC12185334
